Paper: PMC10307901
Gene lists read by software from the paper's tables and supplementary files (Rummagene). Names were converted to human gene symbols, whatever the organism studied; row order is not kept.

Column: 42003_2023_5053_MOESM4_ESM.xlsx-SMCHD1_KO_DEGs-ensembl_gene_id; 42003_2023_5053_MOESM4_ESM.xlsx-SMCHD1_KO_DEGs-GeneID
Caption: Supplemental Data 1
Genes (256): ABL2, ABTB2, ACTA2, ADAMTS3, ADAMTS5, ADGRL3, ADORA1, ALOX5AP, ALS2CL, AMPD2, APOL1, APOL2, APOL3, ARFGEF3, ARHGAP20, ARHGAP44, ARHGEF10L, ARNT2, ATP8A2, B4GALNT4, B4GALT6, BCHE, BCL11A, BCL2L1, C10orf90, C19orf81, C1orf198, CABLES1, CACNG8, CAD, CADPS2, CARD6, CASP4, CATSPER1, CAVIN2, CCDC86, CCL2, CCNB1, CD33, CDC42EP3, CDH15, CDH6, CDK5R1, CEMIP, CFH, CFLAR, CLEC11A, CLSTN2, CNTNAP3, CNTNAP3B, COL10A1, CORO6, CREB5, CRELD2, CSMD2, CTDSPL, CYFIP2, CYLD, DAB2, DAPK1, DAPK2, DDX60L, DIRAS1, DIRAS3, DOK3, DOK7, DPYD, DTX3L, DTX4, DYSF, EDA, EFNA5, EHD3, EPDR1, EPHA3, EPHB6, FABP3, FADS3, FBLN5, FBXL5, FBXO4, FKBP4, FLRT2, FMN2, FOXF2, FRMD4B, FXYD6, GADD45G, GALNT14, GHR, GPR153, GPX3, GRAMD2B, GREM2, HACD1, HIPK1, HMCN1, HNRNPA1, ID4, IL1RAPL2, INO80C, IRF1, ITGA5, ITGA6, ITGB2, JAKMIP2, KALRN, KCNC3, KCNK1, KCNN3, KIAA0040, KIF26A, KLHL13, KLHL29, KLHL30, KRT34, L3HYPDH, LANCL3, LEF1, LGALSL, LMO4, LRATD1, LRFN4, LRIF1, LYPD6, LYPD6B, MAOA, MAPRE3, MAPT, MEIS2, MEIS3, MFAP4, MGAT5B, MITF, MMP16, MPZL3, MRAP2, MSR1, MSX2, MTMR8, MVD, MVK, MYBPH, MYC, NAGS, NALF1, NAV1, NCAM2, NEBL, NEO1, NES, NFASC, NGFR, NIPAL2, NKX6-1, NLGN1, NLRC5, NR1D2, NTNG1, NUDT10, OLFM2, OLFML3, OTUD7A, PABPC4L, PAPPA2, PARD3B, PCDH10, PCDH19, PCDH7, PCDHA11, PCED1B, PDE1B, PDGFB, PEG3, PERP, PKP2, PLAAT1, PLAAT3, PLAAT4, PLXNA4, PNMA6A, PNPLA3, PRDM16, PROSER2, PRR16, PRRX1, PRSS12, PSMB8, PSMB9, PTPRB, RAB30, RAB3B, RAI2, RCAN2, RNF144A, RPS6KA5, RTN1, RUVBL1, S1PR3, SAA1, SAPCD2, SAV1, SCN5A, SERINC2, SERPINB1, SESN3, SFMBT2, SFRP2, SGK1, SHANK1, SLC22A17, SLC35F2, SLC4A4, SLC4A8, SLC6A17, SLIT2, SLIT3, SMCHD1, SORCS1, SPPL2A, SRRM3, ST3GAL5, STYK1, SULT1B1, SYNPO2, SYT3, SYT7, SYTL2, TAGLN2, TBC1D9, TENM4, TENT5B, TGFBR2, TIAM2, TMEM121, TMEM171, TOB1, TP53I11, TPBG, TRPV4, TTC9, TTLL11, TTYH3, UBA7, USP43, USP53, VSTM2L, XIRP1, XYLT1, ZBTB20, ZC3H12B, ZDHHC15, ZMYND8, ZNF385A, ZNF391, ZNF804A

Column: 42003_2023_5053_MOESM4_ESM.xlsx-SMCHD1_KO_DEGs-hgnc_symbol
Caption: Supplemental Data 1
Genes (255): ABL2, ABTB2, ACTA2, ADAMTS3, ADAMTS5, ADGRL3, ADORA1, ALOX5AP, ALS2CL, AMPD2, APOL1, APOL2, APOL3, ARFGEF3, ARHGAP20, ARHGAP44, ARHGEF10L, ARNT2, ATP8A2, B4GALNT4, B4GALT6, BCHE, BCL11A, BCL2L1, C10orf90, C19orf81, C1orf198, CABLES1, CACNG8, CAD, CADPS2, CARD6, CASP4, CATSPER1, CAVIN2, CCDC86, CCL2, CCNB1, CD33, CDC42EP3, CDH15, CDH6, CDK5R1, CEMIP, CFH, CFLAR, CLEC11A, CLSTN2, CNTNAP3, CNTNAP3B, COL10A1, CORO6, CREB5, CRELD2, CSMD2, CTDSPL, CYFIP2, CYLD, DAB2, DAPK1, DAPK2, DDX60L, DIRAS1, DIRAS3, DOK3, DOK7, DPYD, DTX3L, DTX4, DYSF, EDA, EFNA5, EHD3, EPDR1, EPHA3, EPHB6, FABP3, FADS3, FBLN5, FBXL5, FBXO4, FKBP4, FLRT2, FMN2, FOXF2, FRMD4B, FXYD6, GADD45G, GALNT14, GHR, GPR153, GPX3, GRAMD2B, GREM2, HACD1, HIPK1, HMCN1, HNRNPA1, ID4, IL1RAPL2, INO80C, IRF1, ITGA5, ITGA6, ITGB2, JAKMIP2, KALRN, KCNC3, KCNK1, KCNN3, KIAA0040, KIF26A, KLHL13, KLHL29, KLHL30, KRT34, L3HYPDH, LANCL3, LEF1, LGALSL, LMO4, LRATD1, LRFN4, LRIF1, LYPD6, LYPD6B, MAOA, MAPRE3, MAPT, MEIS2, MEIS3, MFAP4, MGAT5B, MITF, MMP16, MPZL3, MRAP2, MSR1, MSX2, MTMR8, MVD, MVK, MYBPH, MYC, NAGS, NALF1, NAV1, NCAM2, NEBL, NEO1, NES, NFASC, NGFR, NIPAL2, NKX6-1, NLGN1, NLRC5, NR1D2, NTNG1, NUDT10, OLFML3, OTUD7A, PABPC4L, PAPPA2, PARD3B, PCDH10, PCDH19, PCDH7, PCDHA11, PCED1B, PDE1B, PDGFB, PEG3, PERP, PKP2, PLAAT1, PLAAT3, PLAAT4, PLXNA4, PNMA6A, PNPLA3, PRDM16, PROSER2, PRR16, PRRX1, PRSS12, PSMB8, PSMB9, PTPRB, RAB30, RAB3B, RAI2, RCAN2, RNF144A, RPS6KA5, RTN1, RUVBL1, S1PR3, SAA1, SAPCD2, SAV1, SCN5A, SERINC2, SERPINB1, SESN3, SFMBT2, SFRP2, SGK1, SHANK1, SLC22A17, SLC35F2, SLC4A4, SLC4A8, SLC6A17, SLIT2, SLIT3, SMCHD1, SORCS1, SPPL2A, SRRM3, ST3GAL5, STYK1, SULT1B1, SYNPO2, SYT3, SYT7, SYTL2, TAGLN2, TBC1D9, TENM4, TENT5B, TGFBR2, TIAM2, TMEM121, TMEM171, TOB1, TP53I11, TPBG, TRPV4, TTC9, TTLL11, TTYH3, UBA7, USP43, USP53, VSTM2L, XIRP1, XYLT1, ZBTB20, ZC3H12B, ZDHHC15, ZMYND8, ZNF385A, ZNF391, ZNF804A

Column: 42003_2023_5053_MOESM4_ESM.xlsx-LRIF1L_KO_DEGs-ensembl_gene_id; 42003_2023_5053_MOESM4_ESM.xlsx-LRIF1L_KO_DEGs-hgnc_symbol; 42003_2023_5053_MOESM4_ESM.xlsx-LRIF1L_KO_DEGs-GeneID
Caption: Supplemental Data 1
Genes (10): AACS, ADA2, CLEC11A, FMN2, ISM2, KCNC3, KCNK1, KIAA0040, PCDH19, TNFSF9

Column: 42003_2023_5053_MOESM4_ESM.xlsx-LRIF1LS_KO_DEGs-ensembl_gene_id; 42003_2023_5053_MOESM4_ESM.xlsx-LRIF1LS_KO_DEGs-GeneID
Caption: Supplemental Data 1
Genes (75): AARS1, ABI3BP, ALDH1L2, ALDOC, ANGPT1, CBS, CD47, CDR2L, CFH, CHAC1, CLEC11A, CMIP, CRYAB, CSPG4, CXCL12, DIRAS1, DPYSL3, ELN, EPHB2, EPS8L1, ERP29, EYA2, FLNA, FMN2, FMO3, GBP2, GPT2, GTF2F2, HIC1, HOXD8, HOXD9, JDP2, JUP, KCNC3, KCNK1, LRRK2, LSM5, MAP3K9, MICAL1, MMP16, MOCOS, MPZL3, MYEOV, NAGS, OPLAH, P3H1, PABPC4L, PCDH10, PCDH19, PGBD5, PIP4P2, PLAT, PLCL1, PLXDC2, PLXND1, PPCS, PRDM16, PTGS1, PYCR1, RAB27B, RNF144A, SERPING1, SERPINH1, SLC1A4, SLC1A5, ST3GAL5, TIMP3, TM4SF1, TNNT1, UNC5B, WARS1, XYLT1, ZC3H12B, ZNF391, ZNF718

Column: 42003_2023_5053_MOESM4_ESM.xlsx-LRIF1LS_KO_DEGs-hgnc_symbol
Caption: Supplemental Data 1
Genes (76): AARS1, ABI3BP, ALDH1L2, ALDOC, ANGPT1, CBS, CD47, CDR2L, CFH, CHAC1, CLEC11A, CMIP, CRYAB, CSPG4, CXCL12, DIRAS1, DPYSL3, ELN, EPHB2, EPS8L1, ERP29, EYA2, FLNA, FMN2, FMO3, GBP2, GPT2, GTF2F2, HIC1, HOXD8, HOXD9, JDP2, JUP, KCNC3, KCNK1, LRRK2, LSM5, MAP3K9, MICAL1, MMP16, MOCOS, MPZL3, MYEOV, NAGS, OPLAH, P3H1, PABPC4L, PCDH10, PCDH19, PGBD5, PIP4P2, PLAT, PLCL1, PLXDC2, PLXND1, PPCS, PRDM16, PTGS1, PYCR1, RAB27B, RNF144A, SERPING1, SERPINH1, SLC1A4, SLC1A5, SOD2, ST3GAL5, TIMP3, TM4SF1, TNNT1, UNC5B, WARS1, XYLT1, ZC3H12B, ZNF391, ZNF718

Column: 42003_2023_5053_MOESM5_ESM.xlsx-Figure_4A_B_C-Unnamed_1
Caption: Supplemental Data 2
Genes (8): DR1, DUX4, KHDC1L, LRIF1, MBD3L2, SMCHD1, TRIM43, ZSCAN4
